Paper: PMC11779845
Gene lists read by software from the paper's tables and supplementary files (Rummagene). Names were converted to human gene symbols, whatever the organism studied; row order is not kept.

Column: 41467_2025_56494_MOESM3_ESM.xlsx-Sheet1-Unnamed_2
Genes (821): AARS1, ABCE1, ABCF1, ABCF2, ABCF3, ACAD9, ACADVL, ACBD3, ACBD5, ACIN1, ACLY, ACSL1, ACSL3, ACTB, ACTN4, ADAM10, ADAMTS1, ADAR, ADNP, AFG3L2, AGO2, AGPS, AHSG, AIFM1, AK2, AK4, AKAP8, AKAP8L, ALB, ALDH18A1, ALDOA, ALYREF, ANGPT2, ANP32B, ANXA6, AP2A1, AP2A2, AP2B1, APOOL, APP, AR, ARCN1, ARG1, ARMC10, ARPC2, ATAD3A, ATAD3B, ATIC, ATP13A1, ATP1A1, ATP2A2, ATP5F1A, ATP5F1B, ATP5F1C, ATP5PB, ATP5PO, ATP6V1A, ATP6V1E1, ATXN2, ATXN2L, AZGP1, BAG3, BAG4, BCAP31, BCLAF1, BDH1, BIN3, BOP1, BUB3, C1orf116, C1orf122, C3, CA2, CALML5, CALU, CAND1, CANX, CAPN1, CAPNS1, CAPRIN1, CAPZB, CASP14, CAT, CBX4, CBX5, CCDC47, CCT3, CCT5, CCT6A, CCT8, CD276, CDC40, CDC5L, CDC73, CDH1, CDK5RAP3, CDKN2AIP, CENPB, CGN, CHAMP1, CHCHD3, CHCHD6, CHERP, CHMP1B, CHMP6, CHTOP, CKAP4, CLINT1, CLPX, CLTA, CLTB, CLTC, COIL, COL1A1, COPA, COPB1, CPNE3, CPSF4, CPSF6, CPT1A, CPT2, CSE1L, CSTA, CTNNA1, CTNNB1, CTNND1, CTPS1, CTSB, CTSD, CTSZ, CTTN, CYB5R1, CYB5R3, CYC1, DBR1, DCD, DDB1, DDX1, DDX10, DDX17, DDX18, DDX21, DDX24, DDX3X, DDX3Y, DDX41, DDX5, DDX54, DDX56, DECR1, DECR2, DHX15, DHX30, DHX36, DHX9, DKC1, DLAT, DMBT1, DNAJB6, DNAJC1, DNAJC11, DNM2, DNTTIP2, DPM1, DSC1, DSG1, DSG2, DSP, DYNC1I2, ECH1, ECHS1, ECI1, EEF1A1, EEF1B2, EEF2, EFTUD2, EGFL7, EHD4, EIF2AK2, EIF2B4, EIF3B, EIF3CL, EIF3D, EIF3L, EIF4B, EIF4E2, EIF4G1, EIF6, ELANE, ELAVL1, ELOA, EMC1, EMC2, EMD, ENDOD1, ENO1, EPB41L5, EPPK1, EPRS1, EPX, ERGIC1, ERP29, ESRP2, ESYT1, ETFA, ETFB, ETFDH, EWSR1, EXD2, EXOSC4, EXOSC5, EXOSC6, EXOSC9, EZR, FABP5, FAM120A, FAM168A, FARSB, FASN, FASTKD5, FECH, FIP1L1, FKBP3, FLG, FLG2, FLII, FMR1, FN1, FOLH1, FTSJ3, FUBP1, FUBP3, FUS, FXR1, FXR2, G3BP1, G3BP2, GAA, GALNT1, GALNT2, GALNT7, GANAB, GAPDH, GAR1, GARS1, GCN1, GFM1, GFPT1, GIGYF2, GMPS, GNL2, GNL3, GNL3L, GOLM1, GOLM2, GPATCH4, GPD2, GRHL2, GRN, GSN, GTF3C2, GTPBP1, GTPBP4, GUSB, H1-0, H1-10, H1-2, H1-5, H2AC20, H2BC21, H3-3A, H4C1, HACL2, HADH, HADHA, HBA1, HDAC1, HDLBP, HERC5, HEXB, HK1, HK2, HLTF, HNRNPA0, HNRNPA1, HNRNPA2B1, HNRNPA3, HNRNPC, HNRNPDL, HNRNPF, HNRNPH1, HNRNPH2, HNRNPH3, HNRNPK, HNRNPL, HNRNPLL, HNRNPM, HNRNPR, HNRNPU, HNRNPUL1, HNRNPUL2, HOOK2, HP, HP1BP3, HRNR, HSD17B12, HSD17B4, HSD17B8, HSP90AA1, HSP90AB1, HSP90B1, HSPA1B, HSPA4, HSPA5, HSPA8, HSPA9, HSPB1, HSPD1, HSPH1, HYOU1, IARS2, IFIT3, IGF2R, IK, ILF2, ILF3, IMMT, IMPA1, ISG15, ITGB1, ITPRID2, JCHAIN, JUP, KHDRBS1, KHSRP, KIAA0825, KIAA1217, KIAA2013, KIF5B, KLF16, KLF4, KLK3, KNOP1, KPNA1, KPNB1, KPRP, KRI1, KTN1, LAD1, LAMC1, LAMP1, LARP1, LARP4, LARP4B, LASP1, LCP1, LDHA, LDLR, LEMD2, LENG8, LETM1, LGALS3, LGALS3BP, LGALS7, LIMA1, LIMCH1, LMNA, LMNB1, LMNB2, LONP1, LPP, LRPPRC, LRRC47, LSG1, LSM12, LSS, LTF, LTV1, LYPLAL1, LYZ, MAN1A2, MAN1B1, MAOA, MAP1B, MAP4, MAP7, MAPRE1, MARCKS, MARCKSL1, MARF1, MARS1, MATR3, MAVS, MAZ, MCM3, MCM7, MCMBP, MDH2, MFAP1, MFN2, MLEC, MLF2, MME, MMUT, MOV10, MPHOSPH10, MPRIP, MRPL16, MRPL2, MRPL24, MRPL46, MRPS18B, MTCH2, MTDH, MTHFD1, MTREX, MYBBP1A, MYEF2, NAA10, NAPA, NARS1, NAT10, NAXE, NCAM2, NCBP1, NCOA5, NCSTN, NDUFA10, NDUFS1, NDUFS3, NEBL, NIPSNAP1, NKRF, NOC2L, NOL11, NOL6, NOLC1, NONO, NOP14, NOP2, NOP53, NOP56, NOP58, NPEPPS, NPM1, NSF, NSUN2, NUCLEOLIN, NUFIP2, NUMA1, NUP153, NUP62, NUP85, NVL, NXF1, OASL, OCIAD1, OCLN, OPA1, OSBPL8, P4HA1, PABPC1, PABPC4, PAF1, PARN, PARP1, PC, PCBP3, PCK2, PDCD11, PDCD6IP, PDHB, PDIA4, PDLIM5, PEF1, PES1, PEX11B, PFKL, PGAM1, PGAM5, PGM3, PGRMC1, PHB1, PHB2, PHKB, PICALM, PIGS, PIGT, PIP, PIPOX, PITRM1, PKM, PKP3, PKP4, PLEC, PLEKHA6, PLEKHA7, PMM2, PNN, PNO1, PNPO, POF1B, POLR2B, POR, PPA2, PPAN, PPHLN1, PPP1R10, PPP1R12A, PPP2R1A, PPT1, PRDX1, PRDX4, PRDX6, PRG2, PRKCSH, PRKD1, PRKDC, PRKRA, PRPF6, PRRC2A, PRRC2B, PRRC2C, PSMA1, PSMA3, PSMA4, PSMA5, PSMA7, PSMD1, PSMD3, PSMD8, PSMD9, PSPC1, PTBP1, PTCD3, PTGES2, PUF60, PUM3, PWP1, PXN, PYCR1, PYCR2, PYCR3, RAB11A, RAB11FIP1, RAB14, RAB1B, RAB5C, RABL3, RACK1, RAI1, RALY, RAN, RANBP2, RANGAP1, RARS1, RASEF, RBBP6, RBM10, RBM14, RBM15, RBM25, RBM28, RBM39, RBM47, RBM5, RBM6, RBMX, RC3H2, RCN2, RDH11, RETSAT, RHOA, RHOT2, RIGI, RNF114, RPL10, RPL10A, RPL13, RPL13A, RPL14, RPL18, RPL3, RPL7, RPL7A, RPL8, RPN1, RPN2, RPS2, RPS3, RPS3A, RPS4X, RPS4Y1, RPS5, RPS6, RPS8, RPSA, RRBP1, RRP1B, RSL1D1, RTCB, RTRAF, S100A7, S100A8, S100A9, SACK1H, SACM1L, SAFB, SAMHD1, SAR1A, SARAF, SART1, SCARB2, SCFD1, SCO1, SCO2, SDHA, SDHB, SEC16A, SEC22B, SEC23A, SEC23B, SEC24B, SEC24C, SEC63, SECISBP2, SEL1L, SENP1, SEPTIN9, SERBP1, SERPINB12, SERPINB3, SERPINC1, SF1, SF3A1, SF3A2, SF3B1, SF3B2, SF3B3, SFPQ, SFXN1, SHROOM2, SHROOM3, SLAIN2, SLC25A1, SLC25A10, SLC25A11, SLC25A12, SLC25A13, SLC25A18, SLC25A20, SLC25A3, SLC25A5, SLC3A2, SLTM, SMARCA5, SMCHD1, SNAP29, SND1, SNRNP70, SNRPA1, SNRPB, SNRPB2, SNTB2, SNW1, SPATS2, SPATS2L, SPECC1, SPON2, SQSTM1, SRP68, SRP72, SRPRB, SRRM2, SRRT, SRSF1, SRSF5, SRSF7, SRSF9, STAU1, STEAP2, STIM1, STIP1, STK39, STOML2, STT3A, STXBP2, STXBP3, SUCLG1, SUGP2, SUN1, SUN2, SYNCRIP, SYVN1, TAF15, TARS1, TARS2, TBCB, TBK1, TBL3, TCF25, TCOF1, TECR, TF, THOC1, THOC5, THRAP3, TIMM50, TIMMDC1, TIPRL, TJP1, TKT, TMED1, TMED4, TMED7, TMED9, TMEM165, TMEM33, TMPO, TMUB1, TMX1, TMX2, TNIP1, TOM1L2, TOMM34, TOMM40, TOMM70, TOP1, TOP2A, TOP2B, TOR1AIP1, TOR1AIP2, TPD52L2, TPI1, TPM1, TPM3, TPM4, TRAP1, TRIM14, TRIM25, TRIM26, TRIM28, TRIM3, TRIM56, TRIM8, TST, TTLL12, TUBA1A, TUBB, TUBB4B, TUFM, TXN, U2AF2, U2SURP, UBA1, UBA52, UBAP2L, UBTF, UCHL1, UFL1, ULBP2, UPF1, UQCRFS1, USO1, USP10, USP5, USP54, USP7, UTP11, UTP14A, UTP18, UTP3, UTP6, VAPA, VAPB, VARS1, VCL, VCP, VDAC1, VDAC2, VDAC3, VIM, VPS35, VPS45, VSTM2L, VTI1B, WDR1, WDR3, WDR36, WDR43, WDR46, WDR82, XPO1, XRCC5, XRCC6, XRN2, YBX1, YLPM1, YME1L1, YTHDC1, YTHDC2, YTHDF1, YTHDF2, YTHDF3, YWHAB, YWHAE, YWHAG, YWHAQ, YWHAZ, ZBTB43, ZC3H11A, ZC3H14, ZC3HAV1, ZCCHC8, ZFR, ZNF143, ZNF207, ZNF326, ZNF598, ZNF609, ZNF638

Column: 41467_2025_56494_MOESM4_ESM.xlsx-Sheet1-Unnamed_2
Genes (907): ABCD3, ABCE1, ABCF1, ABCF2, ABLIM1, ACAA1, ACADSB, ACADVL, ACAT1, ACBD3, ACSL1, ACSL3, ACTB, ADAMTS1, ADAR, ADNP, ADPGK, AGK, AGPS, AHSA1, AIFM1, AK2, AK4, AKAP1, AKAP8, AKAP8L, ALB, ALDH2, ALDH3A2, ALDH9A1, ALDOA, ALYREF, ANGPT2, ANP32B, ANXA5, AP2A1, AP2M1, API5, APMAP, APOOL, ARPC2, ATAD3A, ATAD3B, ATIC, ATP1A1, ATP1B3, ATP2A2, ATP5F1A, ATP5F1B, ATP5F1C, ATP6V1A, ATP6V1E1, ATP6V1H, ATXN2, ATXN2L, AZGP1, BAG4, BASP1, BCAP31, BCAS2, BCLAF1, BDH1, BLMH, BSG, BUB3, C1QBP, C1orf122, C1orf35, C3, C8orf33, CA2, CACYBP, CALML5, CALR, CALU, CANT1, CANX, CAPN1, CAPRIN1, CAPZB, CASP14, CBR1, CCDC124, CCDC47, CCT2, CCT3, CCT5, CCT6A, CCT7, CCT8, CD63, CDC37, CDC73, CDCA8, CDH1, CDK1, CDK2, CDK5RAP3, CELF1, CGN, CHAMP1, CHCHD3, CHCHD6, CHERP, CHMP6, CHTOP, CKAP4, CKMT1A, CLCC1, CLIC1, CLINT1, CLK1, CLPX, CLTA, CLTB, CLTC, CNDP2, CNN3, CNOT11, COL1A1, COMT, COPA, COPE, COPS2, COPS7A, CPSF4, CPSF6, CPT2, CSDE1, CSTA, CSTF1, CTNNA1, CTNND1, CTPS1, CTSB, CTSD, CTSZ, CTTN, CWC15, CYB5R1, CYB5R3, CYC1, CYFIP1, CYRIB, DAP3, DARS1, DAZAP1, DBT, DCAF7, DCD, DCTN2, DCXR, DDB1, DDOST, DDX1, DDX17, DDX21, DDX39A, DDX39B, DDX3X, DDX3Y, DDX41, DDX47, DDX5, DDX56, DDX6, DECR1, DECR2, DEK, DENR, DHCR24, DHRS4, DHRS7B, DHX15, DHX30, DHX9, DLAT, DLST, DNAJA3, DNAJB11, DNAJB12, DNAJB6, DNAJC1, DNAJC11, DPM1, DSC1, DSG1, DSG2, DSP, EARS2, EBNA1BP2, ECH1, ECHS1, ECI1, EEF1A1, EEF1B2, EEF1D, EEF1G, EEF2, EFHD2, EGFL7, EGLN1, EHD4, EIF2AK2, EIF2B1, EIF2S2, EIF2S3, EIF3D, EIF3H, EIF3J, EIF3L, EIF4A1, EIF4A3, EIF4B, EIF4E2, EIF4G1, EIF6, ELAVL1, ELMOD2, EMC2, EMD, ENDOD1, ENO1, ENTR1, EPPK1, EPRS1, ERGIC1, ERLIN2, ERP29, ETF1, ETFA, ETFB, EWSR1, EXD2, EXOSC2, EXOSC4, EXOSC5, EXOSC6, FAM120A, FAM168A, FAR1, FARSA, FARSB, FASN, FASTKD5, FBL, FECH, FEN1, FHL1, FHL3, FIP1L1, FKBP3, FKBP8, FLG2, FLII, FMR1, FN1, FOLH1, FRG1, FTSJ3, FUBP1, FUBP3, FUS, FXR1, FXR2, G3BP1, G3BP2, GALK1, GALNT1, GALNT2, GALNT7, GANAB, GAPDH, GAR1, GARS1, GART, GDI2, GEMIN8, GIGYF2, GLUD1, GLYR1, GMPPB, GNAI3, GNB1, GNL3, GNL3L, GOLGA2, GOLM1, GOLM2, GOT2, GPATCH4, GRSF1, GSPT1, GSR, GSTO1, GTPBP4, H1-0, H1-1, H1-10, H1-2, H1-3, H1-5, H2AC20, H2BC21, H3-3A, H4C1, HADH, HADHA, HADHB, HAGH, HARS1, HBA1, HBB, HCCS, HDAC1, HDGFL3, HDHD5, HDLBP, HEXB, HK2, HLA-B, HM13, HNRNPA0, HNRNPA1, HNRNPA2B1, HNRNPA3, HNRNPAB, HNRNPC, HNRNPD, HNRNPDL, HNRNPF, HNRNPH1, HNRNPH2, HNRNPH3, HNRNPK, HNRNPL, HNRNPLL, HNRNPM, HNRNPR, HNRNPU, HNRNPUL1, HNRNPUL2, HOXB6, HOXB8, HP, HRNR, HSD17B12, HSD17B4, HSP90AA1, HSP90AB1, HSP90B1, HSPA1B, HSPA5, HSPA8, HSPA9, HSPD1, HYOU1, IARS1, IDH3A, IDH3B, IDH3G, IGF2BP3, IGF2R, IK, ILF2, ILF3, IMMT, IMPA1, IMPDH2, ISG15, ISYNA1, ITPRID2, IVD, JCHAIN, JUP, KATNA1, KHDRBS1, KHDRBS3, KHSRP, KIAA2013, KLF16, KLF3, KLF4, KNOP1, KPNA1, KPNA2, KPNB1, KPRP, KRR1, KTN1, LAD1, LANCL1, LARP1, LARP4, LASP1, LBR, LDHA, LDHB, LGALS3, LIMA1, LIMCH1, LMAN1, LMAN2, LMNA, LMNB1, LMNB2, LPP, LRPPRC, LRRC47, LRRC59, LRRFIP1, LSG1, LTF, LTV1, LUC7L2, LYAR, LYPLAL1, LYZ, MACROH2A1, MAGT1, MAOA, MAP1B, MAP2K6, MAP4, MAPK1, MAPRE1, MARCKS, MARCKSL1, MAT2A, MATR3, MAVS, MAZ, MCM7, MCMBP, MDH2, MEMO1, MEX3A, MFAP2, MLEC, MLF2, MOV10, MPRIP, MPST, MRM3, MRPL15, MRPL16, MRPL19, MRPL2, MRPL24, MRPL45, MRPL46, MRPS18B, MRPS2, MRPS22, MRPS34, MRPS5, MRPS9, MRTO4, MTCH2, MTDH, MTHFD1, MTX1, MUC5B, MYBBP1A, N4BP2L2, NAA10, NAPA, NARS1, NAT10, NAXE, NCOA5, NDUFA10, NDUFS1, NDUFS3, NDUFV1, NEBL, NIPSNAP1, NIPSNAP2, NOL6, NOL7, NOLC1, NOMO2, NONO, NOP2, NOP53, NOP56, NOP58, NPM1, NSF, NSUN2, NSUN4, NUBPL, NUCLEOLIN, NUFIP2, NUP153, NUP155, NUP35, NUP62, NUP93, NXF1, OASL, OCIAD1, OTUD4, OXA1L, P4HA1, P4HB, PABPC1, PABPC4, PAICS, PARP1, PCBP1, PCBP2, PCK2, PCNA, PDCD10, PDCD11, PDHA1, PDHB, PDHX, PDIA3, PDIA4, PDIA6, PDLIM5, PEF1, PES1, PEX11B, PGAM1, PGAM5, PGK2, PGM3, PHB1, PHB2, PHF6, PHGDH, PICALM, PIGR, PIGS, PIGT, PINX1, PIP, PIPOX, PITPNB, PKM, PKP3, PKP4, PLEC, PLEKHA6, PLS3, PM20D2, PMM2, PMPCA, PNN, PNO1, PNPO, POF1B, POLD2, POLDIP3, POLR2B, POR, PPA1, PPA2, PPAN, PPHLN1, PPP1R12A, PPP2CB, PPP2R1A, PPP2R2A, PPT1, PRCC, PRDX1, PRDX4, PRDX6, PRKAR2A, PRKDC, PRKRA, PRMT5, PRPF19, PRPF40A, PRPS1, PRRC2B, PSIP1, PSMA1, PSMA3, PSMA4, PSMA5, PSMA7, PSMC2, PSMC3, PSMC4, PSMD12, PSMD13, PSMD3, PSMD4, PSMD8, PSMD9, PSME1, PSME3, PSPC1, PTBP1, PTGES2, PTPN1, PUF60, PUM3, PURA, PYCR1, PYCR2, PYCR3, PYM1, RAB12, RABL3, RACK1, RAI1, RALY, RANBP2, RANGAP1, RARS1, RBBP4, RBBP6, RBBP7, RBM10, RBM14, RBM15, RBM17, RBM22, RBM25, RBM27, RBM34, RBM39, RBM4, RBM47, RBM4B, RBM6, RBMS1, RBMX, RCC1, RCC2, RCL1, RCN1, RCN2, RDH11, RFC3, RIOX2, RNF114, RNF138, RNPS1, RPA1, RPA2, RPL10A, RPL13, RPL14, RPL3, RPL4, RPL5, RPL6, RPL7, RPL7A, RPL7L1, RPL8, RPLP0, RPN1, RPN2, RPS2, RPS3, RPS3A, RPS4X, RPS4Y1, RPS6, RPS8, RPSA, RRBP1, RRP1, RSL1D1, RTCB, RTN4, RTRAF, RUVBL1, RUVBL2, S100A7, S100A8, S100A9, SACK1H, SAFB, SAMHD1, SARNP, SARS2, SART3, SBDS, SBSN, SCARB2, SCFD1, SCNM1, SCO1, SCO2, SDF4, SDHA, SDHB, SEC16A, SEC23A, SEC24B, SEC61A1, SEC62, SENP1, SEPTIN11, SEPTIN7, SERBP1, SERPINB3, SERPINC1, SERPINH1, SF1, SF3A1, SF3B1, SF3B2, SF3B3, SFPQ, SFXN1, SH3GLB2, SHMT2, SHROOM2, SHROOM3, SKIC8, SLC25A1, SLC25A10, SLC25A11, SLC25A12, SLC25A13, SLC25A20, SLC25A22, SLC25A3, SLC25A5, SLC25A6, SLPI, SLTM, SLX9, SMARCA5, SMARCD2, SMARCE1, SMC3, SMCHD1, SNRNP70, SNRPA, SNRPA1, SNRPB, SNRPB2, SNW1, SNX6, SNX9, SORD, SPATS2, SPATS2L, SPECC1L, SPON2, SQSTM1, SRM, SRP68, SRP72, SRPRA, SRPRB, SRRT, SRSF1, SRSF2, SRSF5, SRSF6, SRSF7, SRSF9, SSB, ST13, STAU1, STAU2, STIP1, STK39, STOML2, STRAP, STT3A, STUB1, STX5, STXBP2, SUCLG1, SUGP2, SUPT16H, SYAP1, SYNCRIP, TACO1, TAF15, TARDBP, TBCB, TCF25, TCOF1, TCP1, TDRKH, TECR, TFB2M, TFG, THRAP3, TIAL1, TIMM44, TIMM50, TIMMDC1, TIPRL, TJP1, TJP2, TKT, TMED1, TMED4, TMEM43, TMOD1, TMOD3, TMPO, TMX1, TOLLIP, TOM1L2, TOMM34, TOMM70, TOP1, TOP2A, TOR1AIP1, TP53, TPD52L2, TPI1, TPM1, TPM3, TPM4, TPP1, TRAP1, TRIM14, TRIM25, TRIM26, TRIM28, TRIM56, TRIM8, TRIP6, TSFM, TSLIG2, TSLIG3A, TST, TTC4, TUBA1B, TUBA1C, TUBB, TUBB2B, TUBB4A, TUBB4B, TUBB6, TUFM, TXN, TXNDC5, U2AF1, U2AF2, U2SURP, UBA1, UBA52, UBAP2, UBAP2L, UBXN1, UCHL1, UGGT1, UHRF1, UPF1, UQCRC2, USP54, USP7, UTP11, UTP18, UTP4, UTP6, VAPA, VAPB, VARS1, VCP, VDAC1, VDAC2, VDAC3, VIM, VPS35, VPS45, VRK1, VSTM2L, WDR46, WDR82, XRCC5, XRCC6, XRN2, YARS1, YBX1, YBX3, YLPM1, YME1L1, YTHDC2, YTHDF1, YTHDF3, YWHAB, YWHAE, YWHAG, YWHAH, YWHAQ, YWHAZ, ZBTB43, ZC3H14, ZC3HAV1, ZCCHC9, ZFP36, ZFR, ZG16B, ZNF24, ZNF326, ZNF444, ZNF609, ZNF703

Column: 41467_2025_56494_MOESM4_ESM.xlsx-Sheet2-Overlap_genes_of_VDAC1_VSTM2L
Genes (568): ABCE1, ABCF1, ABCF2, ACADVL, ACBD3, ACSL1, ACSL3, ACTB, ADAMTS1, ADAR, ADNP, AGPS, AIFM1, AK2, AK4, AKAP8, AKAP8L, ALB, ALDOA, ALYREF, ANGPT2, ANP32B, AP2A1, APOOL, ARPC2, ATAD3A, ATAD3B, ATIC, ATP1A1, ATP2A2, ATP5F1A, ATP5F1B, ATP5F1C, ATP6V1A, ATP6V1E1, ATXN2, ATXN2L, AZGP1, BAG4, BCAP31, BCLAF1, BDH1, BUB3, C1orf122, C3, CA2, CALML5, CALU, CANX, CAPN1, CAPRIN1, CAPZB, CASP14, CCDC47, CCT3, CCT5, CCT6A, CCT8, CDC73, CDH1, CDK5RAP3, CGN, CHAMP1, CHCHD3, CHCHD6, CHERP, CHMP6, CHTOP, CKAP4, CLINT1, CLPX, CLTA, CLTB, CLTC, COL1A1, COPA, CPSF4, CPSF6, CPT2, CSTA, CTNNA1, CTNND1, CTPS1, CTSB, CTSD, CTSZ, CTTN, CYB5R1, CYB5R3, CYC1, DCD, DDB1, DDX1, DDX17, DDX21, DDX3X, DDX3Y, DDX41, DDX5, DDX56, DECR1, DECR2, DHX15, DHX30, DHX9, DLAT, DNAJB6, DNAJC1, DNAJC11, DPM1, DSC1, DSG1, DSG2, DSP, ECH1, ECHS1, ECI1, EEF1A1, EEF1B2, EEF2, EGFL7, EHD4, EIF2AK2, EIF3D, EIF3L, EIF4B, EIF4E2, EIF4G1, EIF6, ELAVL1, EMC2, EMD, ENDOD1, ENO1, EPPK1, EPRS1, ERGIC1, ERP29, ETFA, ETFB, EWSR1, EXD2, EXOSC4, EXOSC5, EXOSC6, FAM120A, FAM168A, FARSB, FASN, FASTKD5, FECH, FIP1L1, FKBP3, FLG2, FLII, FMR1, FN1, FOLH1, FTSJ3, FUBP1, FUBP3, FUS, FXR1, FXR2, G3BP1, G3BP2, GALNT1, GALNT2, GALNT7, GANAB, GAPDH, GAR1, GARS1, GIGYF2, GNL3, GNL3L, GOLM1, GOLM2, GPATCH4, GTPBP4, H1-0, H1-10, H1-2, H1-5, H2AC20, H2BC21, H3-3A, H4C1, HADH, HADHA, HBA1, HDAC1, HDLBP, HEXB, HK2, HNRNPA0, HNRNPA1, HNRNPA2B1, HNRNPA3, HNRNPC, HNRNPDL, HNRNPF, HNRNPH1, HNRNPH2, HNRNPH3, HNRNPK, HNRNPL, HNRNPLL, HNRNPM, HNRNPR, HNRNPU, HNRNPUL1, HNRNPUL2, HP, HRNR, HSD17B12, HSD17B4, HSP90AA1, HSP90AB1, HSP90B1, HSPA1B, HSPA5, HSPA8, HSPA9, HSPD1, HYOU1, IGF2R, IK, ILF2, ILF3, IMMT, IMPA1, ISG15, ITPRID2, JCHAIN, JUP, KHDRBS1, KHSRP, KIAA2013, KLF16, KLF4, KNOP1, KPNA1, KPNB1, KPRP, KTN1, LAD1, LARP1, LARP4, LASP1, LDHA, LGALS3, LIMA1, LIMCH1, LMNA, LMNB1, LMNB2, LPP, LRPPRC, LRRC47, LSG1, LTF, LTV1, LYPLAL1, LYZ, MAOA, MAP1B, MAP4, MAPRE1, MARCKS, MARCKSL1, MATR3, MAVS, MAZ, MCM7, MCMBP, MDH2, MLEC, MLF2, MOV10, MPRIP, MRPL16, MRPL2, MRPL24, MRPL46, MRPS18B, MTCH2, MTDH, MTHFD1, MYBBP1A, NAA10, NAPA, NARS1, NAT10, NAXE, NCOA5, NDUFA10, NDUFS1, NDUFS3, NEBL, NIPSNAP1, NOL6, NOLC1, NONO, NOP2, NOP53, NOP56, NOP58, NPM1, NSF, NSUN2, NUCLEOLIN, NUFIP2, NUP153, NUP62, NXF1, OASL, OCIAD1, P4HA1, PABPC1, PABPC4, PARP1, PCK2, PDCD11, PDHB, PDIA4, PDLIM5, PEF1, PES1, PEX11B, PGAM1, PGAM5, PGM3, PHB1, PHB2, PICALM, PIGS, PIGT, PIP, PIPOX, PKM, PKP3, PKP4, PLEC, PLEKHA6, PMM2, PNN, PNO1, PNPO, POF1B, POLR2B, POR, PPA2, PPAN, PPHLN1, PPP1R12A, PPP2R1A, PPT1, PRDX1, PRDX4, PRDX6, PRKDC, PRKRA, PRRC2B, PSMA1, PSMA3, PSMA4, PSMA5, PSMA7, PSMD3, PSMD8, PSMD9, PSPC1, PTBP1, PTGES2, PUF60, PUM3, PYCR1, PYCR2, PYCR3, RABL3, RACK1, RAI1, RALY, RANBP2, RANGAP1, RARS1, RBBP6, RBM10, RBM14, RBM15, RBM25, RBM39, RBM47, RBM6, RBMX, RCN2, RDH11, RNF114, RPL10A, RPL13, RPL14, RPL3, RPL7, RPL7A, RPL8, RPN1, RPN2, RPS2, RPS3, RPS3A, RPS4X, RPS4Y1, RPS6, RPS8, RPSA, RRBP1, RSL1D1, RTCB, RTRAF, S100A7, S100A8, S100A9, SACK1H, SAFB, SAMHD1, SCARB2, SCFD1, SCO1, SCO2, SDHA, SDHB, SEC16A, SEC23A, SEC24B, SENP1, SERBP1, SERPINB3, SERPINC1, SF1, SF3A1, SF3B1, SF3B2, SF3B3, SFPQ, SFXN1, SHROOM2, SHROOM3, SLC25A1, SLC25A10, SLC25A11, SLC25A12, SLC25A13, SLC25A20, SLC25A3, SLC25A5, SLTM, SMARCA5, SMCHD1, SNRNP70, SNRPA1, SNRPB, SNRPB2, SNW1, SPATS2, SPATS2L, SPON2, SQSTM1, SRP68, SRP72, SRPRB, SRRT, SRSF1, SRSF5, SRSF7, SRSF9, STAU1, STIP1, STK39, STOML2, STT3A, STXBP2, SUCLG1, SUGP2, SYNCRIP, TAF15, TBCB, TCF25, TCOF1, TECR, THRAP3, TIMM50, TIMMDC1, TIPRL, TJP1, TKT, TMED1, TMED4, TMPO, TMX1, TOM1L2, TOMM34, TOMM70, TOP1, TOP2A, TOR1AIP1, TPD52L2, TPI1, TPM1, TPM3, TPM4, TRAP1, TRIM14, TRIM25, TRIM26, TRIM28, TRIM56, TRIM8, TST, TUBB, TUBB4B, TUFM, TXN, U2AF2, U2SURP, UBA1, UBA52, UBAP2L, UCHL1, UPF1, USP54, USP7, UTP11, UTP18, UTP6, VAPA, VAPB, VARS1, VCP, VDAC1, VDAC2, VDAC3, VIM, VPS35, VPS45, VSTM2L, WDR46, WDR82, XRCC5, XRCC6, XRN2, YBX1, YLPM1, YME1L1, YTHDC2, YTHDF1, YTHDF3, YWHAB, YWHAE, YWHAG, YWHAQ, YWHAZ, ZBTB43, ZC3H14, ZC3HAV1, ZFR, ZNF326, ZNF609
